Paper: PMC9297641 (part 20 of 92)
Source: Rummagene, which extracts columns of genes from supplementary tables. Genes are given as human symbols even where the study used another organism, and not in the table's order.

Column: 12920_2022_1306_MOESM3_ESM.xlsx-GO_gene_sets_used_in_the_GSEA-Unnamed_55
Caption: Additional file 3. GO and KEGG gene sets used in the GSEA
Genes (2117): WDR35, CCL19, SLC25A31, DBN1, TGFBR2, SLC19A1, RAC1, IFIH1, MCM2, ICOS, AKT1, CPNE1, ADORA2A, CD59, SLC6A4, CTTN, FBXO38, MLKL, DEAF1, CATSPER2, CLSTN3, LMNB2, MRPS7, GNRH1, IL18R1, JARID2, RNF6, PSAP, FKBP10, LIMS2, PSMD3, RNF139, COQ6, CENPE, ITPR1, ABCC9, USP33, ASXL1, ARV1, POLR2I, NME2, LAMA1, EPGN, POMT1, GSTZ1, GP1BB, HPS4, PSMD1, CTNNA1, PTPN18, CYLC2, ARID1B, RFK, CC2D1A, RTN4, FTO, SLC2A3, MNAT1, SLC1A7, PCDHA11, PLA2G6, SMAD7, MYO1C, PANK2, MAFB, P2RX5, IRAK1, RAB43, TNFRSF1A, IL17RD, SNRPN, ELN, SERPINB9, SP1, PIK3CG, NPHP3, PYGO1, RTN4RL1, PSEN1, FGF9, ITGA7, DUSP18, SMAD3, FABP5, GAD1, DUOX1, LMOD3, REPIN1, PRKRA, EDN2, GSK3A, CHMP5, ALDH5A1, SPTA1, ARFIP2, ERCC3, CLCN4, NDUFB8, CLTCL1, PDGFD, PRX, PLA2G4C, TRPV1, FXYD1, SLC6A1, PSMB5, ALDH7A1, GRPEL2, PTGFR, SRCAP, TREX1, VAMP3, COPG2, ALS2, MFAP5, P2RX2, ST3GAL2, HCFC1, TTC12, DYNC2H1, FGFR3, CPEB4, ERCC6, PPP2R2B, GPR15LG, WFDC8, BTK, HINT1, TFRC, PHGDH, EPHA1, RUSC2, RNF187, TAC4, RHOC, ATP2B4, SKIL, SMAD4, PIF1, CPSF2, HYAL3, HP1BP3, CYB5R4, PLAA, EIF5A2, YTHDF2, GSK3B, SEMA4C, SLC20A2, BAX, TBCE, SYT15, TAF9, ALG9, SIT1, KRT17, NRL, PSMB7, COL6A2, ACSL3, JAG1, CTNNBIP1, SHMT2, MEGF10, HLA-DRB4, PARP9, ZMPSTE24, NKX3-1, COL1A2, SREBF1, ABCA3, ARL8A, CALB1, RPL15, SRF, HSPA1A, SLC38A2, BICD1, SYNPO2, SRI, TGFB3, USP40, IL7R, SAMD9L, SLC27A1, GPC6, NDUFA13, CPT1A, EIF2AK2, WDR77, FXR2, KLF10, CRNN, TSPYL4, TCF4, GNAS, NGFR, WFS1, TOR1AIP2, CLCN7, ANKRD17, PSMB2, IL21, WNT10B, DHX16, HFM1, SMS, WNK1, KCNJ8, HMGN2, CUL7, ACAD9, PDCD4, GYPA, MAPK9, DGAT1, KLHL17, MYO9A, MUTYH, SLC35A2, FBXO15, OFD1, APOC1, PKD1L1, EDAR, TTR, CNTROB, PMPCA, SYNPO, SIX5, ADAM17, SPRED1, KCNMB4, NOC2L, RAB8B, MR1, KIF23, CCBE1, PLK4, ABCA2, INA, CEP290, WDR45, SLC39A4, PHF8, DDIT3, UBL5, AP2A1, EHD3, HCLS1, STXBP3, HP, CD3E, CBS, G6PC2, EIF4G1, WDR81, OPA1, SBDS, ACO1, KRTAP10-8, C1R, ITGB1, SLC9D1, NOG, FIS1, SEPHS1, EPHB1, GEMIN6, DHX38, DNMT3A, NDUFS5, DKC1, COG1, XRCC1, SMOX, MSC, ERCC8, ASTL, SYNE1, GPM6A, PHF1, WDR13, CXCL6, PSMD7, MLH3, BRF1, CHN1, HAAO, ANGPT2, TRIM6, IVNS1ABP, ATR, ZFPM1, ACE2, EIF4EBP2, MAK, PPBP, DDR1, PRKAG2, UMOD, IMPACT, CAMK2D, ALKBH8, SLC3A1, ELOVL6, FZD2, GFM1, DTNBP1, RPL6, TRIM54, TRIM35, NEFL, SPPL3, TUBB8, MAF, DUSP8, ENO1, SCP2, PIK3R4, POLR1C, CAPN2, PSMD8, FGF2, MAFA, GPT, PITX1, RC3H1, RAB14, PRKCA, IL1RAP, NOS3, ATP1B1, APP, DYNC2LI1, NPPA, ETV2, CTSK, PRKDC, GNAQ, POLR3B, HSPA8, PAK3, PPM1E, CXCL12, PRMT7, SIGLEC9, KLF6, SDHD, IL10, TPH1, GALNT2, RND1, GAS6, PPP1R15B, NCOA4, ATN1, KLHL3, RAD51C, SEMA3E, SCN1B, LARP1, PLOD3, NEIL1, BRMS1L, NR1H2, SLC9A1, TSPAN7, EFEMP2, FOLR2, STC1, SLC22A11, SMARCE1, PKD2, MSH2, CCT6A, LRRK2, L1CAM, WAC, MPP7, EVC, GTF2H5, CD151, KCNE3, FRMPD1, DAAM2, EXTL1, TNRC6A, LMNA, GDF7, NFIX, INPPL1, FES, ILF3, NAP1L2, CDC73, RAI1, CD44, ARF1, IL10RA, PYCARD, FOXE3, MAP4K4, DGUOK, MADCAM1, CDK5R1, EIF2AK4, NHERF1, EPB41L5, INPP5E, PEX26, MAPK14, DNAJB2, PENK, PRKD2, DVL1, CCDC47, ETS1, HEXA, MAP3K5, AXL, TSC2, PIK3CB, G6PC1, ABCA1, KCNMB1, TRIM34, CLDN4, GNG10, BRCA2, PDSS2, SH2D1A, ARG1, EML5, TPM3, FUCA1, TINF2, GPC4, MAP3K7, PRKAA1, CALM2, RAB4B, MEIS1, ARHGEF18, TFG, EREG, STAR, GCH1, SLC11A2, ZC3H12A, POLR2G, UBAP1, PDGFB, OCRL, IGF1R, FAAH, MYH7, DLX4, ITGB5, MRPS22, KRT33A, MYBPC3, KRTAP19-6, CCL4, OPRM1, ODC1, HIPK2, HGF, HSD11B1, ITGA2, GPR101, PLK1, ALCAM, ADRA2C, MEFV, GPR149, DLL1, RIPK4, LRRC8C, TARDBP, BRAF, NDN, NDUFB10, ACTB, BCHE, TCF20, SMTN, RPL41, GABRA2, TREM2, B3GALNT2, NAPA, PLXND1, PEX3, FOXF2, SEMG1, NCBP2, B4GALT6, TSEN54, ZNF430, SMARCA2, PSD4, KLF15, GAN, MYOCD, TRAF7, CANT1, CENPH, IGF1, SOD2, PACS2, NTRK2, ABCA4, B4GALT7, LMX1B, CYB5R3, ASH1L, POLG, ZFP36, FZD3, ATP6AP1, PLCB2, IRX1, CRELD1, GATA5, TSEN2, PDE6B, TRPV4, RAB11FIP2, PLCE1, PMPCB, ADM, PLA2G7, PIGN, ITGAV, HBB, FBXO5, STOML2, RPL27, WRNIP1, FKBP1A, USP44, NOTCH2, SERPINB1, CHCHD2, CRADD, ELOVL3, CTLA4, CHST3, MRPL14, MLH1, BCL2L1, CFTR, PINK1, SLC2A8, HCN4, SIRT1, RAVER1, HSP90AB1, ALAD, OR1S2, NSD1, GUCY2D, EPDR1, XRCC4, EZH2, MYH3, CFB, GNG11, UQCRH, XBP1, DAG1, CD81, DMAP1, SLC30A10, HESX1, CCNF, HLA-DRB1, MAP2K1, SOAT2, THBS3, APC, GLP1R, BLK, ERCC2, WNT1, CHSY1, MASP1, NUP107, ARFGAP3, AIRE, GAMT, ADRA1B, RHOB, F2R, ARL13B, WDR48, POLE3, EIF4H, TRAF3IP2, ADIPOR2, MRPS33, TRDMT1, ATP8B3, RPL26L1, ARRB2, RAP2A, DNAJC19, CIB2, KIF3B, EMP2, ATP1B2, DOCK1, CAPN3, DHFR, RCOR3, GPR35, SEMA3C, GAS1, CHAT, IGLL1, TNXB, BIN1, NDUFA1, SMPD1, CBL, TBC1D20, MYH11, MYL2, TOLLIP, RPL37A, CYP2S1, NDUFB3, CPZ, TAAR1, NUP88, LEP, HS6ST1, OXCT1, LRRC8A, IGSF11, NF2, PTPN13, PABIR1, FAP, GMFB, STAT1, MIXL1, GRB10, FABP4, CALM3, PEX1, TCF7L2, CSPP1, B3GNT5, ITPR3, IRF6, PCCB, MAP3K1, THUMPD2, METRN, NOTCH1, PPP1R9A, POLR2F, MEF2A, BAP1, WT1, FHL1, COX10, RPL28, VPS13A, WNT7A, ACSM3, NARS2, VIL1, INCENP, SNRPF, PTPRO, MTM1, RAD23A, PARK7, SLC25A24, SLC5A3, IFI6, RAD51, MARK2, DHX57, COL18A1, RTEL1, RNF8, SLC1A2, ELMO2, EHHADH, VPS33A, STAT3, KLRK1, UGCG, NCR1, TDP1, PDGFRB, SPA17, MEGF8, XRCC5, PPP1CC, POLDIP3, PPP1CB, HAPLN4, SNX10, SLC35B2, TTN, LYN, CLN8, GPS1, RFT1, NDUFS1, BECN1, PFN2, CD19, EIF2B4, STIL, AVP, PCYT2, CRB1, CRHBP, SLC2A1, RAB5A, TPM2, AMPH, CNOT6L, PSEN2, TRPV6, SCN9A, MUSK, SERPINE2, AURKA, PPFIA3, ELK3, KCNG2, CAPG, KIF25, HLA-G, COL12A1, POLR2H, JMY, DNAAF11, CA2, RAB1B, SRD5A1, GLI3, HOXA7, GSTO1, BRCA1, TBL2, PGM1, SH3GL2, PGAM4, MYD88, AGPAT2, CD274, PLD3, DND1, AGER, CRB2, CP, DVL3, S100A9, EPHA4, KCNJ5, TM7SF2, PTK2, G6PD, FEZ1, ABCB11, BCR, NPR2, PIGL, NR2F2, MTRF1, EPHB6, ADAMTS16, ALS2CL, ACAD11, KCNRG, TMEM67, GOSR2, PSMD11, GTF2H2, APOL1, PPP3CC, TICAM1, FGFRL1, JUN, PSMD10, RPS28, CEP55, OCIAD2, CALR, NPR1, TNFRSF1B, ATP13A2, ARHGEF10, NPM1, SDHC, APLN, MYOC, FBN1, MRPS14, FOXC1, BAD, SACS, BBS4, POLR2J, SMARCA5, RECQL5, FAM111A, ARC, SNRPE, THBS1, FADS1, STX1A, FKBP8, RRAS2, PEX19, SETX, PTPRF, CRX, FGF20, MMP8, AP4E1, ABL1, NDUFB1, MMP14, RPS26, PTPN2, SPRY4, SAR1B, UBE2D2, HAP1, ACVR1, UBE2A, NUP43, NDFIP2, MAPK1, NUP93, SPHK1, CTSZ, KEAP1, HSPBP1, TNNT3, CBFA2T3, FBXL15, PDPK1, SGK3, TAF5, SPPL2B, MCPH1, SF3B1, TNFSF4, YTHDF1, RYR1, TUBGCP2, GPR21, THBD, BNIP1, TRADD, PSME4, GABRE, HTR2A, TAF15, COL4A2, HHIP, POLR1A, SAFB2, NOS1, HLA-A, TRIM39, RAB27B, EXT1, APOA2, DYSF, APEH, PIGF, ARAF, RPL19, HLA-DRA, LRP1, PRRT1, MBTPS2, FABP1, BAIAP3, ATP6V1G1, SOD1, PPP1R1B, RUVBL1, OXTR, CTDP1, FBXO7, GBP2, SYNJ2BP, CTSB, GRIK5, KIF19, TLR2, PELO, INSR, EDEM1, DHX29, TRIM25, MDK, PRPS1, IL27, KCND1, SRGN, KIF1B, FTSJ1, CHMP2B, DUSP1, PEX5, SCNN1B, SMG1, DEPDC5, YWHAE, TYROBP, SLC26A2, TPX2, TSPYL1, PLEKHA7, SMO, BTC, OVOL2, DYRK3, MTAP, ARL2BP, CTBP2, MGST1, SOX18, TXNL4A, GPS2, GSTP1, GSN, USH2A, SLC35A1, NBN, PIGO, SEC61A1, CYP11A1, AKAP8L, KCNJ1, SOX8, TMEM65, OTX2, OPTN, GAPDH, PREX1, GAA, NFKB2, COCH, RERE, POU2AF1, NUP214, RPGRIP1, FADD, FNTA, TSC22D3, PLVAP, UBE3A, ALDOB, ALG14, SYTL2, DNAJC1, PRKCH, HUWE1, GBA1, POLE2, VCP, TEK, IGFBP7, APOC2, NUPR1, TGFB1, MRPL50, RRM2B, ATP6V1E1, MYO1E, P2RX4, FFAR2, NRAS, GM2A, OR2B6, PITX2, CD3G, WDR26, ITPKB, EIF4G2, BCL6, BNIP3, ZNRF2, FUT4, COL6A3, NCOA7, ADAR, RPS6KA1, NAGLU, STAG3, ALG1, PNPT1, CDKN1C, ACAT1, ERBB2, PRKACA, EPS8, PAX8, ANGPT1, BMP2, HSPD1, DNAJA1, ENPP1, CCDC14, LPIN2, WDR19, CACNA1A, POMP, ANAPC2, IL12A, KIAA0753, FOXJ2, DNAI2, PTBP1, GRK4, NFIA, FBXW7, STXBP1, COG6, AMHR2, CD86, SLC9A8, GLUL, IL15, SPTAN1, TM7SF3, GDF1, FOLR1, DDX6, RGS4, IL18, WNT11, FRAS1, CHMP6, MS4A1, MTO1, USP18, SPC25, LTF, GYG1, ALOX12, IL6ST, APAF1, SYT11, GTPBP2, MEF2C, RAB11FIP5, P2RY1, GALNT11, MSX2, OCIAD1, MAN1B1, ALG3, MPZ, CLIC2, FHL2, NMNAT1, FSCN3, SLC17A5, PKD1, RNF34, SPG21, ABCA7, RBMX, DECR1, COL7A1, RPS6KB1, DEFB104A, SCO1, PDCD10, LHX1, RIOK2, AZU1, CYP1B1, RYR2, AIPL1, OPTC, PFKM, IKBKG, OR1L4, RHOQ, PUM1, FKBP3, NEK8, FYN, CHRNE, RICTOR, GCM2, LDLR, PDCL, CYP4F12, ARMC8, CPLX4, MITF, RBX1, ARID1A, MAN2B1, TRAF6, FOXF1, ST14, SHROOM4, BSND, DNM1L, FCGR2B, ZNF148, RDX, FCGR1A, SLC6A15, SLC35H1, GNAT1, PDGFRA, SMOC1, ATP6V0D2, HSPA1L, FBXO22, FGF19, EXO1, PRKAG1, LEF1, IGFBP1, ATXN2, RHEB, ESRRB, RORA, FGF23, GMNN, SET, DNAJC10, MGMT, CRKL, HSF1, MPL, OTP, CYBB, PSMA4, LRRC30, PPM1M, PIK3CA, ACACB, PON2, TAF3, COLQ, GALC, TOP2B, PPP1R11, VCPIP1, EPB41, CYFIP1, SYNE2, ERCC1, PPM1A, ADCY4, PLOD1, PLA2G2D, HDAC4, ARL2, RPL26, NR0B1, SAMHD1, ARHGEF2, RAD9B, MAOB, GPHRA, BMP7, DDIT4, FOS, EBF3, TBX21, LAG3, ADNP, AP1G1, BCAS3, TWIST1, NTSR1, IL6R, RPL35A, PTGER3, UBB, FAS, HLA-DQA1, POLG2, SHH, VPS18, GP1BA, COL11A1, ZFYVE1, ASCL1, NLGN4X, SIX3, KLB, EVC2, MTUS1, KLHL22, BDKRB2, AGTR2, HMGB2, TOMM20, SGCA, TGM1, SESN3, AIF1, FLNA, CCL21, G3BP2, MAD2L1BP, PCSK9, POU3F4, SNAP25, IFT172, ENTPD4, PIGZ, TNMD, GORASP2, RFXANK, NFAM1, SORT1, DCC, CCDC8, CASP10, NADSYN1, DNM2, FXN, BMP5, STXBP5, ERCC4, DPF2, PTPN12, PLOD2, ABCB4, DACT1, ZNF219, TRMT1, AATF, DNAJB11, GRIA2, TUBB2B, ACADM, BMAL1, BRD4, SNX11, DHH, SDHA, SON, EPHB3, AEBP1, PMP22, ADD2, PFN1, CTNND1, SYT8, AP3B1, LGALS3, GLB1L, HMGB1, AKTIP, ZC3H10, XRCC2, KCNK9, DIAPH1, P2RX7, MTPN, SPTBN2, LGR6, ALPP, GATA4, TBK1, SCNN1G, ATP8B1, C17orf75, CSH2, GCG, POLA1, PRR7, AKT2, PLXNA3, CCL3, KCNH3, HRAS, CSK, HSP90AA1, CDT1, HLA-DPA1, HBG2, TLR3, CACNA1D, ODAD4, PDE4D, NSDHL, MYOD1, PSMD12, ITGA3, DRC2, GNL1, NF1, NR1D1, GPR68, TXNRD2, TDG, MAPT, TBC1D24, VAMP2, ECM1, THTPA, GJA5, STAT6, GTF2I, YY1, SATB2, EIF2S1, PTPN11, FLNB, APTX, EIF2S3, TERT, ZNF365, CDH15, TRIM21, ADAM15, ADAMTS10, MAPK15, PROC, ATF4, IDH2, SMARCA4, FBXL7, HCN3, PARP1, SIM1, TCF23, DRD4, OBSL1, BAZ1B, TNPO3, CD34, RNASE2, PRPF19, GJB1, ARG2, AKT1S1, FOXH1, STK24, MKS1, CHD1, PDK4, SH3GL1, BAIAP2L2, LMNB1, TRIO, F2RL1, NDUFS2, CACNG5, EIF2B5, PSMA1, TTLL11, EPAS1, IGHMBP2, ZBTB7A, ZNF335, CLASP1, RGS2, MBTPS1, TUFM, PFDN1, LYST, COQ2, RAB34, HOXD4, GATA1, SNX27, MCCC1, ANKS1B, ALG13, SMARCAD1, CCL2, AP1S2, NDUFAF1, DUSP3, RTN4R, MYCBP2, DPH1, AFF4, RAB11A, FZD9, RPS2, CDKL5, NRBF2, ZP3, VDR, DST, ZNF675, CPNE8, FCN1, FASLG, SPAG1, EFHC2, COX11, CLIC4, IFT52, IREB2, RPN2, OTUD6B, RB1, FRMPD4, JUND, IDUA, SOS1, DYNC1H1, CAV1, HSPA1B, ACHE, KCNG1, LIG4, GPX4, CEP164, SFXN5, PPP2CA, TWSG1, RARA, PABPC4, PSMD5, KIT, ALDH3A2, CMTM2, CASP8, FOXP3, ATIC, FLT3, HLA-B, CEP135, PLSCR3, ROCK2, CD38, PPP2R1A, SLC45A1, STX11, LDB1, RPS27L, USF1, OPLAH, AIP, PKP2, PEX13, TAF4, GRK1, PYCR1, IL2RG, APOBEC3F, NSUN5, EGR2, ELOVL4, USP9X, PYCR2, TERF2IP, ELOVL1, NDEL1, BMPR2, SULF1, SHMT1, IRGM, DDHD2, DYNC1I2, VPS37A, PIK3CD, SLC25A23, UBE2T, SIN3A, SLC39A14, DYRK1A, PLCB1, P2RX3, HLA-F, HCN1, RFWD3, ME2, CFH, MACF1, FGF13, NIN, DOC2B, PHACTR4, COX5B, SYK, TIMELESS, NIPBL, KCNQ1, RAB8A, LRIG2, FANCM, TNFAIP2, ALG12, NTRK1, HOXD13, ROCK1, SYT5, AMOT, GOLGA4, SLC26A5, HEMK2, ACVR2A, ENTPD1, FBN2, ANXA6, RELN, SOCS5, CXCL10, PHEX, ATP7A, VAC14, SH3PXD2B, DPM2, CDC42EP1, PRKAR1A, EMD, APOA1, RGN, IL23A, SUPT7L, NUP160, FOXE1, NEK1, ILDR1, POR, IRF5, PRKCD, TNFSF13, TNR, DPYSL2, GSS, VBP1, CD84, DAPK3, MC1R, ADRB2, CTNNB1, RTP1, F11R, PCM1, SFTPC, ADRA1A, DLX2, UNC13D, MYC, EXOSC4, TP53, RPIA, DCXR, PPARGC1B, DES, IQGAP1, BMPR1A, PDHA1, XPR1, DLG2, TBX18, BET1L, FBLN5, CLDN2, CDK5RAP1, PLEKHN1, UCHL1, TNFAIP3, VAMP1, GATAD2B, ACOX1, CNOT1, B3GALT1, LRBA, SUPT6H, CHRNA10, PSMA6, HDAC8, WRN, CHMP2A, MOGAT2, NDUFB11, PSMB9, IGBP1, GOLGA2, LRRTM3, DNAH1, HSD17B8, SLC29A4, HMGA2, IGFBP6, PKD2L2, SOAT1, TSC1, TOR1A, BRSK2, SLAMF8, NLRP3, RPS27A, RFC2, GNB5, MYH9, HCK, ANXA2, SGSH, HPS5, REV3L, FANCD2, DPP4, BNIP3L, IQSEC2, PTEN, ITGB2, GLB1, PRTN3, TRRAP, DPY19L3, PRMT8, SETD1A, GBX2, SLC7A7, CYBA, TIPE3, SUV39H1, ANAPC1, PCBP4, NLK, FGF1, NUP37, GGCX, WIPI2, SULT1A3, DERL2, STYXL1, GADD45A, SLC45A2, SMPD3, KRTAP5-7, TUBB, IKBKB, OAS2, ING4, ATXN3, CASP3, CNOT3, CDC6, PRCP, PRDM9, MAPK8IP2, TAGAP, NNT, PRKCZ, TRIAP1, JPH2, GABRB3, AOC2, IFNGR1, DEPDC1B, RARRES2, SLCO1B1, ATP1A1, IDS, GAB1, LARP4, GDF5, MYF6, MED12, CDH23, DSP, F5, NOVA1, CLTC, NLGN3, PCNA, NFKB1, PDE4B, SASH1, CAST, TSPAN12, GHSR, A4GALT, CHMP4C, ADIPOR1, KMO, ELL3, GPD2, CITED2, MCTP2, POLR2D, SCO2, PTBP2, GPAA1, ANTXR1, POMT2, TGM3, TMEM126B, RPL5, UBQLN2, CYB5A, SPACA3, RANBP2, FANCB, ABLIM2, COL5A1, DGAT2, TRIT1, SOSTDC1, WNT2, PTN, NSMAF, MAP3K3, HDAC1, AQP1, DCN, CREBBP, ERLIN2, ASB1, MMAA, LTBP4, ATP6V1B1, KCNQ2, PKN1, MTX2, CAPZA2, GOT2, AHI1, DHX15, PRMT2, SDC2, PTRH2, SYNJ1, MGST2, CHMP1B, ATXN1, COMMD3, PROK2, TPI1, RPS14, DYNLL1, SRGAP2, SHC3, EGF, PLK3, MYSM1, TXNRD1, SCN3A, PPARA, BTG2, DDX23, SLC45A3, RRAGC, BMP6, PIGW, PRKCG, DLG4, CDCA5, CWF19L2, CLCC1, PAK1, CST3, LIPA, SLC25A13, DTX3L, TMEM119, STAT5B, ASCC2, RFC5, ISL1, ANXA9, ACAT2, RNASE13, IRS1, PSME1, PIK3C3, PKP1, CAV3, GUSB, COG2, TNF, GATAD1, C1QBP, ATP6V1A, KHK, RGMB, PRSS12, IFT140, PTDSS1, RPS20, DVL2, CNKSR2, CSF1R, RELB, LY6G6D, GOT1, SEMA4G, MECP2, IFNA13, LCP2, NSF, PRKCQ, TMEM41B, EXOC1, RABL3, ATP6V1B2, VPS28, NOL3, DPM3, ALOX15, XYLT2, PRR5, EP300, LRRC8E, DHX9, HBE1, HK2, XRN2, MYO18A, LIMK1, VPS4A, DPYSL3, USP53, SLC25A3, C11orf65, NKD1, GHRL, CREB1, CLCF1, GOPC, TPR, ITK, AHSG, EPHB2, DDX51, HBEGF, RNF103, SMARCD2, SEH1L, NGLY1, PDE3A, ICAM1, WDFY3, WWC1, CBX3, NME4, PPP2R3C, GPAM, PCBP2, MIB1, ZNF445, CSNK1G3, PTPN22, OXSR1, NEFH, SLC8A1, IL6, IFNG, SCN5A, MECR, FBXW8, SLCO4C1, OGDH, TBX3, CX3CR1, HSPA5, BCL3, S100A8, DNAJB9, GLI1, HIF1AN, PLCG1, RPL35, PSMD9, FBXW11, CBLN4, SETBP1, COL2A1, HIRA, CR2, SLC4A2, CAMTA1, CTH, TMEM107, ELP3, PROS1, EBP, BCOR, ARMC5, JAK2, LEMD2, VPS11, SLC4A1, TMED7, LAMB2, BID, CIDEB, SFRP1, ITGB3, IVL, HIP1, CDSN, STAMBP, ACAD10, NEDD4L, DGKG, GDPD3, DCTN1, B3GAT3, PPARD, ZNF593, GPR65, CALM1, RPS6KA3, HADHB, COX4I2, FBXO31, CD14, MDM2, PPP6C, CCND1, GNAI1, PTPRJ, POLL, RET, LBR, HERC2, RNF111, DHX30, ACTN2, KIF22, PTPRN2, MMP2, MCOLN1, TMEM43, RAB3GAP1, PLEKHA1, MYLK, BACE2, MAPK3, SLC25A19, GPC3, RUNX2, CRIPT, MCC, NEU1, SLC12A5, NAIP, ADRA2A, ITCH, SYCP3, HMGCR, NUP62, ITGA4, NMD3, SPINT1, HORMAD1, CD2, PLA2G3, ASAH1, PPP1CA, LTA4H, LYAR, FOXJ1, ALDOA, RTF1, LTK, GRN, PNPLA8, PEX10, MYO1D, KCNH2, HHEX, PSMC3IP, GPX1, FECH, DECR2, NHERF4, STK40, IL1B, SFTPB, AP4B1, CD79A, CASK, GABBR1, AURKB, UBC, RASD2, SRR, NUP188, HPS1, PPP2R5D, LRFN4, CDC42EP4, AVPR1A, SEMA4A, ERN1, SMARCB1, PPP1R13B, C19orf12, NRGN, ABCG8, CORO1A, PAX9, PTK2B, GAS2L2, MYO5B, DCTD, RIPK2, PLA2G4A, PRKCE, LCK, AFF2, OPN1SW, SLC25A22, FIP1L1, MEN1, MAML1, RPL31, SLC25A5, POLD1, DRD5, CPB1, ATRX, PTPN14, MRPL15, TRPM4, AZIN1, BBC3, ANGPTL6, JMJD1C, EXOSC2, RREB1, TAF1, RNASE3, SLC5A5, MATR3, KIF14, CACNG4, CPLX1, POLE, GSTM2, OR2T6, FOSL2, DCPS, TACR3, IFT81, HEXB, GDNF, FNTB, RAP1A, LCMT1, BMP8B, ZBTB7B, TLR4, C4A, BLM, LATS1, RARB, MRAS, RPA2, DNAJC15, NOX3, BCAP31, DMXL2, LTBP3, IL2RA, FCAR, TRIP11, FLOT2, VEGFA, ARRB1, COX7B, YWHAZ, KLF4, PPP1R3F, HPX, MAD2L1, CKS2, MORC2, E2F1, KCTD5, PHKG2, NMT1, COXFA4L3, EDN1, ACTL6A, SYNJ2, SPAST, SCYL1, SIRT6, THAP1, FAM91A1, WBP2, PMM2, NODAL, RBPJ, SRPRB, HLA-DQB2, TMEM39A, NR1H4, CBX5, ADAM2, MFN2, CHD7, TMED9, GABRA5, GOLPH3, FGB, PAX1, SOS2, GTPBP3
